Paper: PMC11189303
Gene lists read by software from the paper's tables and supplementary files (Rummagene). Names were converted to human gene symbols, whatever the organism studied; row order is not kept.

Column: 41594_2024_1246_MOESM5_ESM.xlsx-Sheet1-PrimaryGeneNames
Genes (181): PJA2 HAUS4 VPS35L MRS2 NAV1 DSP CEP44 SPAG5 TRIM13 KLHL26 BLOC1S1 NUP58 CCDC14 CIBAR1 BLOC1S2 BORCS5 C2CD5 C2CD3 HAUS2 EML4 E2F6 ANP32B VPS26C COMMD4 CEP55 CSPP1 MYO6 VPS33B PCM1 SPICE1 IFT74 IFT70A CAPZA3 TRAF5 BORCS6 TFDP1 CCDC18 CEP290 CAMSAP1 CEP72 CEP152 CAMSAP2 ARV1 COMMD1 FSD1 COMMD6 DGKH S100A7 NAA35 DLG5 CYFIP1 WASHC4 TFDP2 SPATA24 CCDC77 KIF7 COMMD10 CEP350 COMMD7 RMDN2 LRRC49 COMMD3 NUP54 SPECC1L KNSTRN CCDC138 PPP2R3A DNMBP PDZRN3 CNTROB KIFBP NLRX1 DENND10 NIN NAA30 FAM184A TRAK2 CEP20 VPS29 CCDC22 AP4E1 HAUS5 TRIM32 MFN1 HAUS1 GLMN PPP3R1 CYLD EXOC5 VPS33A PLEKHG1 SYCP2 NDE1 E2F4 SSX2IP CEP131 WDR90 ODF2L MTCL2 CCDC27 NAA38 HAUS8 MTMR2 IFT57 S100A8 CCDC93 EXOC6 TRIM27 EXOC4 TRPM7 HERC1 PIBF1 AIP PNMA2 CCDC61 SASS6 TBC1D31 CCDC66 GSN KIAA0753 DSG1 CAVIN1 GNAS ANKRD26 VIPAS39 CCDC57 ENTR1 INTS8 CTR9 TTLL5 NUDT19 DNAJC7 SCLT1 FKBP4 WASHC5 TBKBP1 MPHOSPH9 DIAPH3 KIF3A UBL4A FGD1 COMMD9 BCAR1 CEP63 MYO10 WASHC2A COMMD2 CCDC122 PREPL DSC1 NR1H2 KXD1 COMMD5 PCNT MYO1B INPPL1 PLEKHG4 ZWINT CEP164 TMED5 COMMD8 MICAL3 NCKAP5L OFD1 TBC1D2B WASHC3 N4BP2 KIF15 MIB1 FKBP5 HS1BP3 GCC1 DZIP1 NUP62 CEP162 CEP192 EDRF1 WASHC2C CEP120 FKBP15 TPGS1

Column: 41594_2024_1246_MOESM6_ESM.xlsx-phosphosites_APMS_HCIPs-Gene
Genes (20): COMMD4 TRAF5 VPS33A PLEKHG4 DENND10 KIF3A MTMR2 CEP131 CAMSAP2 FKBP15 CTR9 COMMD10 WASHC2C CCDC93 ENTR1 PCM1 MYO1B WASHC2A VPS35L CCDC22
